Source: Rummagene, which extracts columns of genes from supplementary tables. Genes are given as human symbols even where the study used another organism, and not in the table's order.

Genes (7): PSMB8, PSMB9, PSMB6, PSMB10, PSMB11, PSMB7, PSMB5
Column: v1.xml-Table_1-Gene_symbol

Paper: PMC6377343
